Paper: PMC12604297
Gene lists read by software from the paper's tables and supplementary files (Rummagene). Names were converted to human gene symbols, whatever the organism studied; row order is not kept.

Column: 41043_2025_Article_1058.nxml-Table_1-Genes
Genes (7): CYP11B2 NOS3 NPPA AGT NPPB AGTR1 ACE
